Gene lists read by software from the paper's tables and supplementary files (Rummagene). Names were converted to human gene symbols, whatever the organism studied; row order is not kept.

Genes (964): SLC2A4, GBF1, SC5D, HSD17B6, BDH2, DUSP1, ETF1, FAH, CAMK2G, GPR155, JMJD1C, HAUS4, ANXA7, GNB4, CREBRF, AJUBA, GLS2, TAF4, PHLDA1, TMEM102, DNAH10, CDC27, VASH1, BAZ1A, PLCXD2, ANXA13, NR5A1, KCNE1, TMEM65, TP53AIP1, PPP3CC, FASTK, JAZF1, GORAB, ARSJ, NR3C2, CLSTN1, NOXRED1, CAPZA2, ATP6V1E1, HPS6, C3orf52, TMIGD3, EFNA3, GPER1, PPRC1, RBM19, SLC4A2, CDK5, EFS, CPNE5, DEK, ATP5MC3, TBX3, PYGO2, LYZ, NEK6, GLIPR1L1, LSM14B, SPMIP1, ARL17A, PCM1, FAM161A, CCDC141, GFRA3, CHLSN, ASGR1, KCP, RILPL2, SLC50A1, NEURL4, ATP5MK, DLG4, FGD4, TNPO3, ZBTB4, IQSEC1, ADK, BCL2L2-PABPN1, ABCA3, HNRNPA0, RAB44, SFTPC, CDKN1A, EIF5A, KRTCAP2, SLC35A1, NACA, RNF11, ASXL2, BCL2L2, DNAJC9, PGPEP1L, ZNF572, PXT1, SOX15, GORASP1, TAB2, GARIN1B, IRF2BPL, SAP30, RPL3L, SPPL2C, SYNE2, AKAP6, AOPEP, SLC35F1, LZIC, CHN1, WDR38, MSRB1, SYNM, CLDN7, C1orf185, CAV2, ZFHX2, RAB1A, FGD2, RASSF8, SPDEF, DIDO1, TPMT, NEURL1, TNFSF12, CD68, PGP, DNAAF5, MIP, CD8B, MTSS1, NFKB1, FAM149B1, RBBP8NL, ARHGAP5, TMEM63C, MRPS34, ZFAND2A, DHRS2, POLR3D, WDR1, ADRM1, ABHD10, REC114, ADORA1, GIMAP7, ACKR5, TNFSF12-TNFSF13, NR1D2, MTCH1, PDGFA, POLR1A, SLC16A13, ACVR2B, SLC7A8, FER1L6, PPP3CB, AGAP3, CA12, CAPS2, CS, PABPN1, CALHM2, RNF144B, SLC26A4, PCGF6, HAND2, GATA5, CENPS, BARX2, CEP85L, SORL1, NT5C2, COX19, RAB29, NTSR1, HAGH, PHF23, SERINC1, PM20D1, MRGBP, NGDN, NPW, MYH7, ILRUN, INSYN1, MKRN2OS, FAM13B, APH1B, TSC2, SAT2, PRRX1, BAZ2A, TNK1, TEDC2, MFN1, ZNF518B, HMGB2, PDCD11, FRS2, CHRNA1, MYH6, AOX1, C14orf93, GPR22, C2orf69, IGFALS, SLC24A2, PNPLA1, LDB1, BCAP29, ACTL6A, ANK2, DRD5, GLIPR1, NOXO1, SMARCD3, DPCD, REEP3, ASAH1, CTNNBIP1, CYB5D1, NDST2, TMUB1, PBXIP1, C14orf119, MLN, RPL35, ELAC2, ADGRF3, GARIN1A, UNCX, PPP2R3C, GJA5, FBXW4, BTRC, DRC1, VANGL1, SPTSSA, UBE2Q1, NLGN2, SYNPO2L, RNF212B, CASTOR2, CHMP3, TMEM204, OSBPL2, SAMD15, TPM1, CHRNB2, TBC1D21, SLC26A9, EFNA1, SDR9C7, SELENOI, CRAMP1, KCNJ5, HR, CMTM5, DRC11L, CISD2, MTG2, CAND2, MYRFL, CEBPE, XPO7, CFAP206, ATP6V0A2, NHERF2, BTG2, KRR1, GMPR, TMED8, DDX20, DCST2, NUAK2, NAB2, ADAR, LRRC37A, OGFR, TRAPPC9, SLC22A13, SHBG, CLIP2, NRBF2, ZNF664, FLNC, MXD1, PIWIL2, APOF, LGI3, SPRED2, NAV2, ORC3, OPTC, SEC24C, CLCN7, UST, GINM1, MTX1, SPEM3, MROH9, SSPN, LEMD2, OGA, RUSC1, BLACAT1, NPM2, WRAP53, AHCYL2, ELK4, WNT8A, BHLHE23, MLLT3, BEST3, SENP3, CCT2, CGA, STN1, NGF, NPAS3, FOCAD, CD200, DNM1L, LRRC37A2, CHD3, NKX2-5, MBD5, RMND5A, USP54, ARMH3, TBL3, KCNN2, CD96, SCRG1, ETS1, RBM45, SLC18B1, GRM4, KCNAB3, PDE11A, PTGES3, RAB7B, MRPL47, GCSAM, ANXA4, RABIF, ACIN1, CEMIP, NEMP1, PCYOX1, TYW5, RNF103-CHMP3, TIMELESS, KDM6B, SRP54, ZDHHC22, ABCB8, BRICD5, RNF139, CYP2W1, CORT, MYLIP, GJB7, PRKAR2B, POMT2, TIA1, BMP1, ST20-MTHFS, LENEP, DEMA1, CAV1, FHIP2B, CASQ2, PSMB11, EME2, MKRN2, PCBP1, SLC41A1, GMCL1, TMEM88, XPO1, MANBA, EIF2B1, KCTD18, RPS2, WDR48, CHRNB1, FTCDNL1, PPIL4, AVPR1B, ABCF2, KCNJ2, NUBP2, ACAP1, GPS2, GIMAP1-GIMAP5, SUMO4, NPM3, EIF4A1, DBX1, COG5, ABHD17C, DOK2, SCN5A, SPDYE12, PIM1, PKD2L2, ZSWIM8, REEP2, SPRYD4, KIF1B, FANCC, TMEM176B, USP34, CKS1B, SCN10A, ESR2, FERMT1, ASGR2, VNN1, LACTB, SACK1A, ANKRD52, BRPF3, CCT4, EYA4, SLC22A15, YARS2, RUNX1, PPFIA4, PEX14, ZNF598, PIK3CD, PPP1R3E, HCN3, WASHC5, BID, CFL2, VNN2, GFER, MYOG, RAP1A, TELO2, NHLRC1, CNPY2, PITX3, USP13, METTL18, C6orf163, SLC16A11, MTUS1, AP3M1, XIRP1, RDH16, SELE, HSPA2, FLI1, CTDNEP1, STAT6, HERC1, BZW1, CALHM3, ZNF292, FGF11, FGF8, LAMA5, PSMA7, PRELP, CSRNP1, NUCKS1, EFNB3, FDPS, ATAD2, TATDN1, NAA38, PLEKHA3, CENPS-CORT, NGB, KANSL1, RUMY1, OPN1SW, PPIL1, WIPF1, GIMAP1, MLST8, CLIC6, TTN, HTR1E, NBPF11, KIF13A, NFU1, MAIP1, PTK2, MUC1, CTXND1, CREB5, INKA2, PEX26, THRB, TMEM191B, CLK2, CHPF2, VCL, TBC1D31, GABARAP, METTL2B, CHI3L1, RFC2, SHE, HCN4, PPP1R36, EFNA4, WDR77, PIK3CA, POLR2A, ABCF2-H2BK1, GGTLC3, RAB3IP, SGCG, CD276, GTF2H3, ZFAND6, PITX2, SCYL3, HMGA1, SMAD7, ORC4, SLC9C1, BMP2, CCNF, SLC1A4, AGAP5, IGF1R, STAT2, NHLH2, REEP1, DERL1, CRHR1, FLAD1, SLC22A14, HRURF, NDUFB5, RFLNA, VIPAS39, CIRSR, POFUT4, SMIM29, CIROP, FMO3, TMPRSS7, PACSIN1, RBM23, TSPAN33, NOLC1, FAHD1, SLC35G6, LEMD1, KCNN3, SS18L1, MTHFS, SP9, H2BK1, USP3, NPTN, NSMCE2, KLHL12, SCAMP3, PJVK, CPSF6, C21orf140, KIF3C, GSTZ1, NOS3, ETV1, CASKIN1, RILPL1, ASB10, KDM1B, MYO1A, DVL2, ADGRD2, ARPC5L, MYOT, TAF5, CASZ1, WDR86, AHSA1, GTF2IRD1, FBP2, ENPEP, STH, CCDC92, POLL, HOMEZ, MYOCD, ZBTB25, TP53, SUN1, PRORP, TYW2, CDC23, CCDC136, PKD1, XYLB, TDRD10, HTATIP2, ATP6V0E1, OLFML2A, NEO1, DUS4L, CHIT1, BCAT1, SPEM1, MRPL35, TAAR1, C8orf76, CHRAC1, LRRC10, ATP6V1F, SLC39A14, LAT2, RARS2, ELP5, FBXO32, TSEN2, FBP1, KCNJ1, DENND3, ZNF639, HRH3, ACADVL, C6orf89, WNT3, NUDT3, RNF227, NAP1L1, JPT2, TMEM176A, KIF20A, BHLHE41, DMTN, CALU, GPR146, ARL17B, TNFSF13, PTCD3, ATP1B2, SRGAP2, CDC25C, ACTR2, SMIM34, INA, TBX5, SMO, CDH24, COL9A3, SMIM8, IFT140, STK38, THBS3, MYBPH, FAF1, TAC3, GTF2IRD2, HS3ST6, NTMT2, SLC2A9, IL6R, ZBTB39, RPL32, RHEX, EFCAB13, ECI1, SCRN3, RAF1, PGD, FGL1, ATP5F1B, KIFAP3, PLEKHG3, NABP2, PHYHIP, GID8, YBX2, FAM53C, GIMAP6, SH3PXD2A, KDM3A, EAPP, LRIG1, NUDT18, AOC1, RBM28, ST3GAL5, DSTNP4, NAT2, ITGB3, ARHGAP44, ZHX1-C8orf76, LINC02210-CRHR1, DNAH2, RAB10, MEIOB, BNIP1, PHLDB2, TMEM256, SLC45A3, PLEKHM1, ANGEL1, ZBTB7B, GAREM2, LHX2, COMMD1, PAN2, FKBP7, STC2, HSF2, ADAM15, FBXL22, UBE4B, FMOD, ASIC3, SMIM11, BNIP5, SERTAD2, LRP1, TUBA8, ARHGAP32, MPDU1, NDUFB10, AKAP5, ADORA3, AGO2, BRD8, SANBR, ZBTB1, ASPRV1, TAGLN3, TCFL5, PKLR, CEP68, PKP2, ELOVL3, OSBPL6, SLC25A26, PIK3CG, ATP5PB, AAK1, GFRA2, HADHB, GBX1, PLSCR3, GIMAP4, RPS10-NUDT3, HILPDA, TMED2, GLIPR1L2, GIMAP5, FXR2, ARNT2, KCNJ16, NSF, KLHDC8A, BCL2A1, ETV7, GTF2IRD2B, PRIM1, PRMT3, MAPT, HADHA, DPM3, SPSB3, FAM91A1, CDKN2C, COQ10A, TMEM184C, PRRT4, NMNAT1, RPS10, SRM, PLAU, FGF17, ZC3H12D, MYOZ1, TES, MAPK8IP3, RBMS2, NR6A1, RPL26L1, PRMT5, AP1G2, RIMBP3, ERGIC1, KCNH2, SRSF3, PTX4, OLA1, KLHL38, JPH4, IRAG2, SYNGR3, EGR1, RCAN1, ACP6, PMVK, IMMT, TRIM46, RPRML, SLC60A1, ATF2, GOSR2, SLC9B2, CHCHD1, RPS21, SLC17A9, SLCO4A1, KCNIP2, C2orf42, ECD, CIPC, YEATS4, TTC21A, MRPS16, CNTROB, SPATS2L, GBA1, NCF1, PI16, CALHM1, SNRNP35, CENPE, IL25, ST7, RAD23B, PSMB7, GTF2I, CABLES2, GUCY2D, FAM177A1, LRRC74A, SNRPG, REEP4, CRYGN, MASP2, ANGPTL7, ZHX1, GALNT7, EXOSC10, ZNF462, GIMAP2, BOD1, NME5, KDM3B, KCND3, RCC1L, NTAQ1, ZFAT, DDX55, CDK18, MAGI1, NDUFB9, DTNB, TIMCC, PRKRA, CTIF, NAT1, NUB1, SGPP1, CD8A, FIRRM, TRAF7, IRF5, EPHA3, KCNE2, PRMT9, ADIPOR1, ATG9B, KLHL3, NR3C1, UBE2D3, CAMK2D, USP18, TMEM183A, CIROZ, ACVR2A, DENND1A, MYL4, SCN11A, GPHRB, RNF41, RNF103, RAB8B, PLN, SNRNP27, IL23A, TMEM95, RBP7, BCL2L13, RPS12, DUS4L-BCAP29, CYB5R1, PDGFRL, GET4, ENTREP3, ZBED2, TARDBP, CTSE, TRAPPC1, SQLE, MSS51, SYT2, ZMAT3, RNPS1, CFAP70, NTHL1, PSMB5, SNRPC, ADAP1, RNF151, EXOG, SGO2, MAB21L3, SLC9B1, OVGP1, ARHGAP10, C1orf162, KDM5B, CLEC10A, DFFA, SLK, HSPA9, DNASE1L2, GJA8, MET, TCTN2, THTPA, SNX6, E4F1, RPS27L, RAB26, SHC1, SLC22A17, MICAL3, ATXN1, KCTD11, PRKAR1B, IMPDH1, BCL9, EPS15, MTHFD1, HBP1, TTC39A, WNT9B, NME3, KCNMB3, SLC39A5, TLE3, SPEM2, RPEL1, KCTD20, TMEM40, ZFHX3, DCST1, BLID
Column: 41467_2024_54296_MOESM17_ESM.xlsx-Figure_6b-HGNC_symbol

Genes (963): ATAD2, MBD5, MYH7, RASSF8, FGF11, TBC1D31, ST7, ZFAT, SPEM1, COL9A3, CAV1, MAGI1, GIMAP5, OGFR, NDUFB10, TELO2, GPS2, SDR9C7, CAMK2G, TRIM46, RILPL1, SCAMP3, YBX2, SLC39A5, WDR77, AHCYL2, SOX15, NGDN, CLDN7, BNIP1, GPR146, PPRC1, TMEM191B, TMED2, RFC2, C8orf76, TYW2, MYOT, XYLB, PACSIN1, TAAR1, C14orf119, WDR38, ACIN1, TMUB1, PEX14, NEURL4, AOX1, PIK3CG, MAB21L3, ATP6V1F, SACK1A, SLCO4A1, PJVK, SUMO4, ARHGAP32, SPSB3, FBXW4, CCDC92, LAMA5, CHN1, CD68, CTDNEP1, MYBPH, TTC21A, CORT, TRAPPC1, FOCAD, GPR22, ATP6V0A2, CAMK2D, CASKIN1, RBM45, TIA1, FMOD, CHD3, NUDT18, PITX3, PPP1R3E, CLEC10A, LEMD2, SRM, MTG2, PSMA7, ABCB8, MYO1A, PABPN1, AOPEP, CCT2, KIF20A, NGB, PPP1R36, LENEP, ABCF2, RPL35, PRRX1, GGTLC3, NTSR1, RAB7B, ANGPTL7, ZHX1, MANBA, NT5C2, PLAU, HRURF, NUBP2, TIMCC, DVL2, SNX6, PPP3CB, CISD2, KCTD20, MRGBP, VNN1, RBP7, NHLRC1, HILPDA, FAM149B1, TSEN2, ABHD17C, SLC18B1, TBL3, CENPS, GMCL1, RNF144B, MRPL35, WDR86, EXOSC10, CYB5R1, C14orf93, BCL2L2, TLE3, EFNA4-EFNA3, GTF2H3, KDM1B, ENPEP, PRMT5, FMO3, GIMAP1-GIMAP5, PTK2, MRPS34, CRAMP1, RNF212B, ECD, ADAM15, GTF2IRD1, ST20-MTHFS, PITX2, DHRS2, HAUS4, ZMAT3, PLEKHA3, SPMIP1, BHLHE41, OLFML2A, CALHM3, PPFIA4, KLHL12, DCST1, KCNAB3, PKP2, RPL26L1, DOK2, NEK6, BCAP29, MRPL47, RBM28, ATP5MC3, GRM4, PDGFA, TMEM102, XPO1, KCNN3, CLIP2, GABARAP, PRRT4, PPP2R3C, FBXO32, PNPLA1, FAM177A1, ZBED2, C6orf163, RPL32, TMEM176B, SPRED2, LHX2, RPRML, BMP1, TNK1, GJA8, CGA, ATXN1, SLC16A13, TNFSF13, AP3M1, HR, AKAP5, SRP54, CREB5, ANKRD52, STH, SLC9B2, ASGR1, GIMAP4, SENP3, LSM14B, RNF227, PSMB5, CFAP70, BAZ1A, ELAC2, CTNNBIP1, CIROZ, SPEM3, HTR1E, KCNJ1, PPP3CC, DUS4L, BCAT1, NPTN, RCC1L, IRF5, ASB10, PCBP1, HSD17B6, HRH3, ELOVL3, DIDO1, LZIC, CPSF6, CLSTN1, TMEM184C, NDST2, ETV1, NR1D2, GIMAP7, SHC1, MIP, SC5D, KCND3, ATP1B2, DNAH2, PLEKHG3, CDC25C, KIF3C, ETV7, PKLR, AKAP6, KCTD18, UBE2D3, SERTAD2, TMEM176A, AJUBA, GFRA3, NAP1L1, ZNF518B, ASAH1, CD8A, GFER, TMEM183A, CNPY2, RBM23, BTRC, TMEM40, RAB26, FBXL22, KCNE1, EIF4A1, MYOZ1, CAV2, NRBF2, ATP5F1B, CEP85L, KDM3A, NABP2, NME3, DDX55, WASHC5, ILRUN, MLST8, IQSEC1, MUC1, ATP6V1E1, RBM19, GJA5, KCNIP2, GORASP1, RAB1A, SLC50A1, MICAL3, EGR1, GIMAP1, RAB29, RUNX1, DEMA1, PRMT3, HSPA9, SCYL3, ARSJ, RNF103, DTNB, ELK4, DPCD, CFAP206, NOLC1, EFNB3, HBP1, CCT4, DENND1A, AVPR1B, NSMCE2, NOS3, SLK, TRAPPC9, VCL, GPHRB, REEP3, SLC41A1, ARNT2, KRR1, CHRNB2, WDR48, TMEM256, CYB5D1, CDC23, CMTM5, DRC11L, THBS3, SLC24A2, WRAP53, OGA, SAT2, PLN, NAT2, TMEM88, SPATS2L, JAZF1, SLC60A1, PSMB7, PRMT9, EIF2B1, SLC17A9, ZBTB25, EFNA4, HNRNPA0, TBC1D21, MYOCD, EFCAB13, C2orf42, MAPK8IP3, USP18, ADORA1, SAMD15, PRKAR1B, OSBPL2, DNAAF5, SLC2A4, GALNT7, VNN2, RPS2, GARIN1A, IRF2BPL, DLG4, ETF1, ERGIC1, SCN10A, ABHD10, SMAD7, ZNF598, FHIP2B, NPM3, ITGB3, TSC2, BID, KIF13A, HCN3, GID8, SNRNP27, SPDYE12, EFS, ARHGAP44, FBP2, ETS1, CKS1B, RDH16, EYA4, CHLSN, POLR3D, SLC25A26, ZNF292, EME2, DFFA, ELP5, LRRC37A2, PCGF6, KDM6B, PDGFRL, PI16, SLC9C1, DRD5, ARL17A, VANGL1, NMNAT1, NDUFB5, ACKR5, RPEL1, RNF103-CHMP3, AGAP3, SLC26A9, CDC27, NTMT2, IGFALS, ZFHX3, SNRNP35, SPDEF, DEK, PPIL4, GTF2I, PBXIP1, LRRC37A, DBX1, ATP5PB, IMMT, MPDU1, ZDHHC22, FRS2, FAF1, SLC35F1, DERL1, RUMY1, NSF, PHLDB2, MAIP1, NAV2, GLIPR1L1, AGAP5, ASIC3, CDK5, TYW5, SHE, TES, CHRAC1, CALU, ADORA3, CHRNB1, STAT2, CIPC, SORL1, TCFL5, C1orf162, TMEM65, ACTL6A, HPS6, KCTD11, RAF1, MSS51, BNIP5, CCDC141, FKBP7, AGO2, MKRN2OS, HMGB2, ADAR, C21orf140, USP13, TRAF7, NR5A1, CHRNA1, RARS2, NR6A1, SLC1A4, NAA38, ATF2, GPER1, KCP, TNPO3, GNB4, APOF, CTIF, CLK2, TTC39A, PLEKHM1, FTCDNL1, CALHM1, DMTN, RPS21, XPO7, RUSC1, SRSF3, NPAS3, NTHL1, PGPEP1L, MYL4, RIMBP3, HAGH, SYNM, HS3ST6, RNPS1, PKD2L2, SNRPG, CAND2, GIMAP6, VIPAS39, ANK2, GJB7, UNCX, OLA1, KIFAP3, NPM2, ANGEL1, PHYHIP, PLSCR3, RAB10, AOC1, SNRPC, TMEM63C, GLS2, ABCA3, H2BK1, CDKN1A, CD200, HERC1, LGI3, METTL18, RBBP8NL, TMIGD3, ASXL2, TNFSF12, NGF, TARDBP, ACVR2A, CRHR1, PDCD11, FASTK, ECI1, HAND2, HTATIP2, PRKRA, PGP, PPIL1, MTHFD1, HSF2, FAH, FGD2, GATA5, ZNF462, PTX4, PTGES3, CREBRF, NCF1, BCL2L2-PABPN1, WNT9B, LRIG1, DNASE1L2, ORC3, NPW, THRB, NHERF2, KCNE2, SEC24C, MET, KCNJ5, CD8B, IL23A, BRICD5, GFRA2, ACTR2, BHLHE23, SYNE2, ADAP1, PIK3CA, NME5, ATP6V0E1, GCSAM, SLC22A13, FGF8, TDRD10, ADK, CNTROB, BTG2, CTXND1, KLHDC8A, TPM1, CD96, AAK1, SH3PXD2A, RAP1A, TBX5, SLC2A9, SCRN3, MROH9, CDKN2C, BCL2L13, USP34, DDX20, FERMT1, PAN2, DNAJC9, EPS15, BLACAT1, LACTB, JPH4, CENPE, ABCF2-H2BK1, NUAK2, ARPC5L, ZSWIM8, NAT1, PKD1, SPTSSA, CPNE5, SLC35G6, HMGA1, CS, GMPR, BDH2, PM20D1, KDM3B, ZNF664, UST, ACAP1, RAB8B, REEP4, LYZ, C1orf185, CCDC136, BCL9, SLC9B1, PDE11A, NAB2, SLC22A14, LRRC74A, HSPA2, FGF17, CA12, SS18L1, PCYOX1, MYOG, SLC26A4, GARIN1B, ATP5MK, REEP1, RNF41, EPHA3, GET4, GAREM2, USP3, TNFSF12-TNFSF13, ANXA4, RNF151, SELENOI, CAPZA2, SHBG, PCM1, CEMIP, YEATS4, WIPF1, COQ10A, TUBA8, CIROP, FGD4, RMND5A, TMEM204, CASZ1, SUN1, MTSS1, INA, POLR2A, MYRFL, LAT2, XIRP1, BARX2, BRPF3, BOD1, SLC35A1, ARL17B, RNF11, NOXO1, DENND3, FAM91A1, GTF2IRD2B, CTSE, ACVR2B, ZC3H12D, TP53, GLIPR1L2, KLHL3, FLAD1, PHF23, PXT1, NUB1, SSPN, BLID, MTCH1, EFNA1, FIRRM, NOXRED1, MFN1, SGPP1, MAPT, SLC39A14, APH1B, TATDN1, SLC7A8, ZFHX2, FER1L6, KLHL38, NACA, CDK18, ADIPOR1, LDB1, ZNF572, WNT8A, SAP30, EAPP, TTN, ZFAND6, BCL2A1, FXR2, CEP68, ARHGAP5, ASGR2, ZBTB1, RABIF, PRIM1, CENPS-CORT, RNF139, GUCY2D, KANSL1, CD276, NHLH2, SYNGR3, C6orf89, HADHA, POMT2, TMED8, OPTC, REC114, UBE2Q1, AP1G2, AHSA1, RPS10-NUDT3, RAB3IP, PRORP, FAM161A, GIMAP2, KDM5B, NKX2-5, VASH1, IGF1R, SPRYD4, SPPL2C, TP53AIP1, NDUFB9, KCNJ16, KCNMB3, FAHD1, CHCHD1, SCN11A, SERINC1, ST3GAL5, PEX26, MLLT3, KCNN2, SGCG, ESR2, POLL, PMVK, SMIM34, PRKAR2B, CDH24, TBX3, KCNJ2, ADGRF3, MSRB1, ATG9B, TAB2, TAF4, TPMT, GOSR2, GORAB, MRPS16, TMEM95, COG5, SYT2, MTHFS, IL6R, NUCKS1, GTF2IRD2, NFKB1, MEIOB, JMJD1C, WNT3, CHI3L1, POLR1A, RHEX, GBX1, NFU1, PYGO2, PIWIL2, HADHB, FLNC, KIF1B, CFL2, EFNA3, NBPF11, EIF5A, SLC16A11, ADGRD2, JPT2, TCTN2, ENTREP3, STAT6, C2orf69, BZW1, CASTOR2, HCN4, INSYN1, ZHX1-C8orf76, CSRNP1, DPM3, ANXA13, SQLE, GPR155, ACADVL, CHMP3, STN1, ANXA7, CRYGN, DUSP1, SMIM8, GBA1, NR3C1, SYNPO2L, RPS10, FLI1, MXD1, IMPDH1, PHLDA1, CAPS2, MLN, LEMD1, IL25, NEO1, CABLES2, LINC02210-CRHR1, SLC4A2, TIMELESS, CLCN7, SMARCD3, COX19, CHPF2, YARS2, ZBTB4, GINM1, CIRSR, PSMB11, PGD, PRELP, STK38, SELE, TAC3, SANBR, NEURL1, RCAN1, METTL2B, PTCD3, SP9, KRTCAP2, RPS27L, RAB44, BAZ2A, MTUS1, MTX1, IFT140, GBF1, MKRN2, FBP1, CEBPE, E4F1, OVGP1, SMIM11, INKA2, NUDT3, PIK3CD, ZBTB7B, CASQ2, TAGLN3, GLIPR1, FDPS, USP54, PLCXD2, MYLIP, DNM1L, ZBTB39, SFTPC, SRGAP2, DRC1, EXOG, REEP2, HOMEZ, BMP2, SLC22A17, CLIC6, SLC22A15, WDR1, DNAH10, NR3C2, CHIT1, CALHM2, COMMD1, THTPA, UBE4B, ARMH3, FANCC, BEST3, KCNH2, ZNF639, POFUT4, SPEM2, DCST2, GSTZ1, NTAQ1, FGL1, LRP1, FAM13B, RAD23B, RPS12, SGO2, SCRG1, FAM53C, ADRM1, RILPL2, TAF5, C3orf52, RPL3L, RBMS2, TEDC2, ORC4, CCNF, ACP6, CYP2W1, SMIM29, SMO, SCN5A, NLGN2, BRD8, ARHGAP10, MASP2, OSBPL6, OPN1SW, DUS4L-BCAP29, LRRC10, ZFAND2A, TSPAN33, PIM1, SLC45A3, ASPRV1, IRAG2, TMPRSS7, MYH6, NEMP1, STC2
Column: 41467_2024_54296_MOESM17_ESM.xlsx-Figure_6b-Gene_stable_ID

Genes (59): TBX5, DENND3, KCND3, CDK18, ANK2, SLC35F1, CCDC141, RASSF8, PKP2, NHERF2, ETS1, EYA4, KCNE1, MYL4, CASZ1, SYT2, SYNE2, SYNPO2L, CASQ2, SCN5A, SYNM, SLC41A1, REEP1, PRKAR2B, FBXO32, RILPL1, IL6R, OSBPL6, GMPR, ZFHX3, CTIF, MET, GPR155, CD200, BCAT1, FGD2, KCNIP2, RNF144B, KLHL3, CPNE5, MYOCD, GTF2IRD1, CD96, ARHGAP10, NGF, SLC2A9, SORL1, AKAP6, KCNN2, ARHGAP44, ENPEP, SGCG, PIK3CD, MYH6, ETV1, EPHA3, TTN, CAND2, AOX1
Column: 41467_2024_54296_MOESM17_ESM.xlsx-Figure_6b-ensembl; 41467_2024_54296_MOESM17_ESM.xlsx-Figure_6b-label_genes; 41467_2024_54296_MOESM17_ESM.xlsx-Fig_6c-Gene_name; 41467_2024_54296_MOESM17_ESM.xlsx-Fig_6c-HGNC_symbol; 41467_2024_54296_MOESM17_ESM.xlsx-Fig_6c-Gene_stable_ID; and 1 more

Paper: PMC11576987 (part 5 of 5)
